Source: Rummagene, which extracts columns of genes from supplementary tables. Genes are given as human symbols even where the study used another organism, and not in the table's order.

Genes (15): CBFB, CBY1, CCND2, CSNK2A1, CSNK2A2, CTNNB1, DKK2, FOSL1, FZD3, GSK3B, JUN, MYC, SOSTDC1, SOX17, WNT1
Column: 13059_2024_3205_MOESM5_ESM.xlsx-Sheet1-Unnamed_2

Genes (12): CACNA1C, CALM3, CAMK1, CASQ1, GNA11, GRIN2A, HRH1, ORAI1, ORAI3, PDE1C, PRKCB, STIM2
Column: 13059_2024_3205_MOESM8_ESM.xlsx-Sheet1-Unnamed_2

Genes (11): CAMK2A, CASQ1, CCNA2, CCND1, CCNE1, CTNNB1, CYP1A1, GAPDH, HMCN1, KCNN2, SLC4A4
Column: 13059_2024_3205_MOESM10_ESM.docx-1-Gene_Name

Paper: PMC10910749
